Paper: PMC8346533
Gene lists read by software from the paper's tables and supplementary files (Rummagene). Names were converted to human gene symbols, whatever the organism studied; row order is not kept.

Column: 41389_2021_347_MOESM2_ESM.xlsx-Sheet2-Name
Caption: with E2F1 ChIP-Seq peaks in their promoter region has been provided in Supplementary Table **S10**  Supplementary Table S10
Genes (38): DAZAP1, ELAVL1, ESRP1, FMR1, HNRNPA0, HNRNPA1, HNRNPA2B1, HNRNPA3, HNRNPD, HNRNPDL, HNRNPF, HNRNPH1, HNRNPH2, HNRNPH3, HNRNPK, HNRNPL, HNRNPLL, HNRNPM, HNRNPU, KHDRBS1, MBNL1, NOLC1, PTBP2, RBM4, RBM5, SF1, SFPQ, SRRM1, SRSF10, SRSF2, SRSF3, SRSF5, SRSF6, SRSF7, TIAL1, TRA2A, TRA2B, ZRANB2
